Paper: PMC6700302
Source: Rummagene, which extracts columns of genes from supplementary tables. Genes are given as human symbols even where the study used another organism, and not in the table's order.

Column: fonc-09-00756.nxml--Target
Caption: and exert pivotal effects by altering the expression of their specific mRNA targets (42) (**Table 1**)  miRNA dysregulation in NPC initiation, progression and therapiesCDKN1ATNFAIP3CXCR4IL-17TRIAP1CCND1MALAT1TSGA10PTENTIAM1ITGA3LASP1EZH2MIR3936HGWNT2BPDRG1COPS5/SP1mTOR
Genes (14): CCND1 CDKN1A CXCR4 EZH2 IL17A ITGA3 LASP1 PDRG1 PTEN TIAM1 TNFAIP3 TRIAP1 TSGA10 WNT2B
